Paper: PMC12733152
Source: Rummagene, which extracts columns of genes from supplementary tables. Genes are given as human symbols even where the study used another organism, and not in the table's order.

Column: genes-16-01506.nxml-Table_1-Locus_Lead_Gene_Region
Genes (35): TPO, ESRRA, CD40, PADI4, UBASH3A, CD40LG, IL10, ZFP36L1, IRF8, NKX2-3, CCR5, RASGRP1, TG, BACH2, RNASET2, IL7R, SIRPG, HLA-DQA1, PDE8B, CIP2A, CLEC16A, CCR6, SPATA13, IRF5, TSHR, GSDMB, STAT4, DNASE1L3, AIRE, FOXP3, VDR, RGS1, HLA-DQB1, FCRL3, C1QTNF6

Column: genes-16-01506.nxml-Table_2-Gene_Locus
Genes (7): FOXP3, CD40, CTLA4, TSHR, TG, TPO, PTPN22
